Paper: PMC10663291
Gene lists read by software from the paper's tables and supplementary files (Rummagene). Names were converted to human gene symbols, whatever the organism studied; row order is not kept.

Column: Table_2.xlsx-Supplementary_Table_2-Metagene
Caption: calculate immune cell abundances according to the GSVA algorithm and specific cell markers ( **Supplementary Table 2**)  Click here for additional data file
Genes (767): FSTL1, CSF2RA, IL23A, ZEB2, TMED2, CCL14, LST1, WNT5B, IFITM2, ELMOD3, HAPLN3, FOXP3, MICA, CD8A, HDGFL2, FUCA1, DHFR, FYN, FZD2, CEBPA, ADAMTS12, NFKBIA, MPZL1, SIGLEC8, SLA, CRTAM, RGS16, AQP9, CXCR2, VCAM1, ATP10D, CCNA1, ADGRE3, BMI1, STAT5B, ATM, RAET1E, FCGR3B, LGMN, CLEC7A, UPP1, TREML4, IGF1, HLA-DOB, FPR1, PGGHG, EIF4A1, HLA-E, TMPRSS3, CD47, MRC1, CDK5, ARHGAP25, GZMK, LIME1, IL17RA, IFT80, KIRREL3, OFD1, PSMC4, FCRL5, ISM2, MAN1B1, IL4R, THBD, TRIB2, ATP6V1A, PNPLA6, LILRB5, PIK3IP1, ASGR2, GPT2, CPA3, MAK, IDH3A, SIGLEC5, KDM4C, S100A12, CD37, CCR5, CDA, EXO1, CD6, DRC2, GLS2, CCL4, BRIP1, MS4A1, TNFSF14, IRAG2, FTL, DNAJC12, ADRM1, ICAM3, CD109, CD70, IGF2, CARD8, CDHR1, CLEC1A, C1orf162, NOL11, DEPDC5, ABCA1, DAPP1, BBS12, DUSP6, PTGS2, CDKN3, SPCS3, CD84, CCR7, KRT86, TFEC, P2RX5, GLUD1, COL23A1, CYTH1, CD3E, TIGIT, KIR2DS5, LIPA, GPR65, MLST8, GPRC5C, NFATC2IP, CTPS1, C2CD4A, ST8SIA4, FOSL1, FPR2, CAPZA1, MNDA, CYLD, CD3D, KIR2DS4, DACH1, METRNL, BCL2, SLC7A7, RNF141, FFAR2, RPS24, CD86, SLC35B3, C5AR2, REPS1, CLEC17A, CSTB, CETN3, TREM2, KIF11, FCAR, DYNLL1, HRH1, CEACAM8, CENPF, SH3KBP1, GPR137B, CFLAR, DOC2B, PHLDA1, BIRC5, RDX, PSAP, PELO, MMP12, HK3, ESCO2, CTBS, ALOX15, CNR2, CAVIN2, CD14, CD83, CD200, COX7A2L, GFPT2, CCL1, RBMS3, P2RY10, KIR3DL1, IL12A, UBASH3A, HELLS, AKT3, NR4A3, AQP3, ITGAM, GUSB, CMA1, HS2ST1, FCRL3, CYP27A1, RHOA, FERMT3, SIGLEC7, GIPR, RAB38, OSBPL1A, LRRC32, CD55, TIPIN, FADD, IL1RN, SLAMF9, KNTC1, AIM2, MMP15, DLEU7, EGR3, RNF128, B3GALT2, TRAF1, AHCYL1, STAT5A, CCL13, NDUFB9, ASGR1, HLA-DPA1, CCT6B, TNFRSF10C, PTRH2, GPSM3, CSF1, GBP3, RETNLB, BTNL8, SIT1, GNG7, XPO6, RPS9, NRP2, SELE, ABHD3, DAB2, DAB1, TNFRSF11A, GASK1B, PLEK, APOBEC3A, PKM, CDC7, GNAI1, CCL3L1, ALDH3A2, CD36, F11R, PORCN, CFHR3, GABARAP, RYR1, SCG2, CLEC9A, XRCC6, RRAGD, AHSA1, FCGR1A, CD101, CXCR6, METTL21A, CCR2, CD19, PQBP1, RPS7, TLR9, TREM1, CD160, S100A9, FCRL2, DCAF12, UBD, SYNM, KIR3DL2, TLR8, IL21R, DLL4, LSP1, CHST12, SIGLEC6, RNASE3, DPYD, ABAT, TYRO3, GSS, SP100, IARS1, CCL23, VIM, S100A8, CD180, TNFAIP2, CD68, ENG, RNASE2, KLHL21, ADAMTS3, HDC, LGALS1, GMPR, FGF18, MMD, CASQ1, CCDC88A, IL26, CDH3, FABP5, FCGR2C, FLT3LG, SPP1, CSRP2, HAL, TNIP2, IL5RA, VNN2, PRDX1, SIGLEC1, RRP12, CD38, C1GALT1C1, IL2RB, S100A4, FCRL6, DOCK9, CAPG, HVCN1, PNOC, HSPA4, FBXO30, KIR2DL2, SAMSN1, EMP1, NCF1, TBX21, LCORL, ENC1, SMAD4, HLA-DQA1, ARHGAP15, HLA-DQA2, PDCD1LG2, CD300E, IL17F, YBX2, HLA-DPB1, PSAT1, CLIC2, CCNA2, CD300LB, CCR9, INKA2, KLRF1, CD33, GDE1, SPIB, GATA3, EMP3, LILRA5, ITGA9, TRAF3IP2, AMT, MMP25, CRTC3, DAPK1, ITGAL, FUT4, AHNAK, CTSD, THUMPD2, FABP1, GATA2, FCGR3A, MGAM, FCGR2A, GPR25, ICAM2, IL32, CSE1L, ATP5F1B, ENPP1, CHRM3, LRRC42, PTGDR2, BCL11B, NAA16, LTK, ANXA5, CD48, ABTB1, BCL6, CDC25C, SDCBP, SIGLEC9, B3GAT1, NOTCH3, CD4, RAB27B, MAGED1, ITGB2, CXCR4, ACTN4, CHST15, HOXA1, PLA2G4A, F13A1, CFL1, DLC1, SLC25A37, AIF1, NCR2, PARVG, CD22, CDK5R1, NME8, CCNB1, HDAC9, STEAP4, TREML1, ADAM28, ENTPD5, DDX55, CCL3L3, IL17C, RAE1, TOX4, FUT5, CLEC4A, ITGA4, FCGR2B, NEFL, SIRPA, ITGA2B, FGF7, CD69, CD63, CLEC5A, SELP, USP9Y, GATM, EIF1, PDE6C, CLIC3, NUF2, ACADM, BZW2, RNF125, TEX264, TAL1, MBP, C1QC, HTR2B, NIBAN3, IRF1, CD209, AHCYL2, CEACAM3, P2RY14, IL10RB, ABCB1, IGFBP5, RALB, MINPP1, FZR1, MAPK7, CLEC4C, CA2, CD207, PHRF1, ITGB1, ALDH9A1, DBNL, ANK1, LAMP2, GREM2, MDH1, CD72, ARHGAP10, ADA2, MPL, BIRC3, CCL26, COL4A1, SFXN3, CPM, GZMM, KLRG1, BASP1, PRC1, KIR2DS1, SLC6A4, DPP4, CSF3R, HNMT, CD1D, PTGES2, MSRB1, CR2, CLTB, ADAM8, CD3G, KIR2DL3, HLA-DMB, CSF1R, GZMA, LAMP3, CREB3L4, CCL20, SOX5, GPR18, FCRL4, UQCRB, MICAL3, CSF2, PTGER2, SLC15A3, BST1, LONRF3, ARL1, ATP5F1A, ITK, CD53, MS4A6A, KLF5, CD302, SIGLEC14, GEMIN6, RARA, CD300LF, ATIC, ITIH2, CBX6, PKD2L2, GRB2, FKBP4, ERBB3, HSPB6, CD27, BTN2A2, AMPD2, C1QB, SH2D6, CD59, CFP, CREB5, VNN1, PDCD6, KLHL7, HEY1, SELL, CTSS, BACH2, TACSTD2, DAXX, EZH2, ZCCHC2, FRMD4A, C2CD4B, FCRL1, GRIN1, SERTAD2, IL17RC, CYP27B1, GAB3, FCER1G, FN1, DAPK2, SETD7, TRAT1, SKAP1, GNLY, TNFRSF6B, ST3GAL6, MARCO, HIGD1A, SLC18A2, C5orf15, MOCOS, IVNS1ABP, C1orf54, IKZF1, SIGLEC10, CRYBB1, IGSF6, ACAP1, HSPA6, GPR183, RUNX2, DARS1, PDIA4, ATP5MG, DGKH, CD52, CREB1, CD79B, PDE4B, ALCAM, LTC4S, ATP6V1B2, FCN1, BLK, CSTA, ASB2, CALD1, DAZAP2, TIMM13, AXL, HAVCR1, PDCD1, HIVEP2, CNR1, LRP1, CD7, NCAM1, RGS1, TPK1, STAB1, EXOC6, APOL3, IL18BP, GM2A, AICDA, NUCB2, SRA1, CLEC10A, CCL18, OGT, ELMO2, ZCRB1, GPR27, EXOSC9, ILDR1, PDPN, MC5R, BCL2L1, FST, TMBIM6, ACTG1, LDB3, BTN3A2, CD2, ACTR3, CYBB, LAIR2, HUNK, IL17RE, AKR7A3, CMKLR1, CRTC2, COL5A3, GSTA4, C3AR1, DUSP14, GZMH, HSD11B1, ITGB4, SORL1, KLRC1, CASP5, RAB1A, SEC14L1, MYL6B, B3GALNT1, CD151, MYC, FGF2, NOS2, PLAU, AKNA, ULBP1, BST2, CYRIA, CXCR1, UBA52, LAMC1, L1CAM, KIR2DL1, IFI16, TCL1A, TSLP, KIR2DS2, NTRK1, LMNB1, ADCY9, PROK2, RTKN2, STAC, SIRPG, RETREG1, NRP1, KRT23, CASP3, FASLG, ANKRD22, PRSS23, TXNIP, STX4, NCOA4, CNPY4, CTSZ, CAMTA1, NCR1, KRT80, ALDH1A2, CSNK2A2, ABCD1, CCL21, PTGS1, UPK3A, SAV1, EIF3M, NKG7, PILRA, RCSD1, LCK, EVI5, WIPF1, PDGFRL, TNFRSF1A, F12, CXCL1, STAP1, FCER1A, CTSG, IL3RA, ACP5, CDC5L, KANK2, FOSB, TOGARAM2, ADGRE1, INPP5F, DYRK2, ADAM12, SNURF, GLIPR1, GPX1, RUBCN, ZAP70, MARCKSL1, SIK1, CD40, CD96, NPL, CCL5, ETS1, MFAP3L, DDX17, SMCO4, MS4A2, CDH2, MICB, RPL37A, HS3ST1, FES, TNFRSF17, TAGAP, PTGIR, COL4A4, DUSP2, CNPY3, CLCN5, FCRLA, FURIN, IL34, IL17A, TRADD, FRAT2

Column: Table_8.xlsx-Figure_7E-Supplementary_Table_8_Correlation_analysis_between_8_immune_cells_and_genes_in_the_NF-κB_signaling_pathway_for_the_GSE12682_and_GSE76882_datasets; Table_8.xlsx-Figure_7E-Unnamed_9
Caption: signaling pathway, especially genes that activate the T-cell signaling pathway and noncanonical pathway ( **Supplementary Table 8**)  Click here for additional data file
Genes (30): BLNK, CCL4, TLR4, VCAM1, SYK, BCL2A1, LCK, LYN, LY96, ZAP70, IKBKG, TNFAIP3, CXCL1, ICAM1, CD40LG, IKBKB, CHUK, CXCL12, BIRC3, CD14, BTK, PRKCB, CCL19, GADD45A, RELB, CXCL3, CCL21, CD40, TNFSF14, LTB

Column: Table_4.xlsx-Sheet1-Supplementary_Table_4_Correlation_analysis_for_6_IRGs_in_the_GSE12682_and_GSE76882_datasets
Caption: correlation among the six key markers (all P < 0.05) ( Figure 2F , **Supplementary Table 4**)  Click here for additional data file
Genes (5): APOH, LTF, SLPI, PLTP, EGF

Column: Table_4.xlsx-Sheet1-Unnamed_1; Table_4.xlsx-Sheet1-Unnamed_8
Caption: correlation among the six key markers (all P < 0.05) ( Figure 2F , **Supplementary Table 4**)  Click here for additional data file
Genes (5): EGF, PLTP, LYZ, SLPI, APOH

Column: Table_4.xlsx-Sheet1-Unnamed_7
Caption: correlation among the six key markers (all P < 0.05) ( Figure 2F , **Supplementary Table 4**)  Click here for additional data file
Genes (5): LTF, PLTP, SLPI, LYZ, APOH

Column: Table_9.xlsx-Figure_8-Supplementary_Table_9_Correlation_analysis_for_6_IRGs_in_the_GSE12682_dataset
Caption: six IRGs and three gene sets in the GSE12682 dataset ( Figures 8A–C , **Supplementary Table 9**)  Click here for additional data file
Genes (7): NCOR2, GZMK, CD8A, CD3E, CCL5, CD3D, IL7R

Column: Table_9.xlsx-Figure_8-Unnamed_1; Table_9.xlsx-Figure_8-Unnamed_7; Table_9.xlsx-Figure_8-Unnamed_13; Table_9.xlsx-Figure_8-Unnamed_19
Caption: six IRGs and three gene sets in the GSE12682 dataset ( Figures 8A–C , **Supplementary Table 9**)  Click here for additional data file
Genes (6): EGF, LTF, LYZ, PLTP, APOH, SLPI

Column: Table_9.xlsx-Figure_8-Unnamed_6
Caption: six IRGs and three gene sets in the GSE12682 dataset ( Figures 8A–C , **Supplementary Table 9**)  Click here for additional data file
Genes (11): FOXP3, IL7R, CCR6, CTLA4, CD40LG, CD3E, CD52, CCR7, CD3D, NCOR2, IL32

Column: Table_9.xlsx-Figure_8-Unnamed_12
Caption: six IRGs and three gene sets in the GSE12682 dataset ( Figures 8A–C , **Supplementary Table 9**)  Click here for additional data file
Genes (5): JCHAIN, IRF8, CXCR3, NRP1, DLEC1

Column: Table_9.xlsx-Figure_8-Unnamed_18
Caption: six IRGs and three gene sets in the GSE12682 dataset ( Figures 8A–C , **Supplementary Table 9**)  Click here for additional data file
Genes (98): LCK, MAPK9, NCK1, NFKBIA, NFKBIB, NCK2, ZAP70, PPP3CA, CBLB, NFATC1, NFKB1, PAK2, SOS2, IKBKG, CTLA4, CDK4, ITK, MAPK1, VAV2, PPP3CB, AKT2, CD3E, GRB2, PPP3CC, JUN, MAPK14, AKT3, RASGRP1, RHOA, PIK3R3, DLG1, PIK3R2, AKT1, CD8B, CD8A, HRAS, MAPK8, GRAP2, TNF, NFATC3, PAK3, LCP2, IFNG, MAPK10, IGK, PIK3CB, PTPRC, TEC, PAK1, SOS1, RELA, PLCG1, CD4, VAV1, PDCD1, MAP3K7, MAPK12, IKBKB, CD40LG, RAF1, ICOS, PIK3CA, MAP2K7, PAK4, MAP2K1, BCL10, CD28, IL2, PAK6, GSK3B, MAP2K2, IL5, MAP3K8, PTPN6, CD3D, CSF2, MAPK13, MAP3K14, CD247, VAV3, NFKBIE, IL4, MALT1, NRAS, PPP3R1, PDPK1, PRKCQ, KRAS, IL10, LAT, CDC42, MAPK11, FYN, CD3G, MAPK3, PIK3R1, CHUK, PIK3CD
